Gene lists read by software from the paper's tables and supplementary files (Rummagene). Names were converted to human gene symbols, whatever the organism studied; row order is not kept.

Genes (11): KCNQ3 SCN1A SCN2B CHRNB2 GABRA1 SCN2A EFHC1 CACNB4 GABRG2 KCNQ2 CLCN2
Column: DialoguesClinNeurosci-10-29.nxml--Genes_s
Caption: Ceroid lipofuscinosis subtypes in humans. AR, autosomal recessive; AD autosomal dominant; INCL, infantile CLN; LINCL, late infantile CLN; ANCL, adult NCL; vLINCL, variant late infantile CLN; NK, not knownCLN1CLN2CLN3NKCLN5CLN6CLN8CTSD

Genes (8): MFSD8 CLN6 TPP1 CLN8 CTSD CLN5 CLN3 PPT1
Column: DialoguesClinNeurosci-10-29.nxml--CLN_subtype

Genes (7): CLN5 CLN8 CTSD CLN6 CLN3 PPT1 TPP1
Column: DialoguesClinNeurosci-10-29.nxml--Gene

Paper: PMC3181863
